Source: Rummagene, which extracts columns of genes from supplementary tables. Genes are given as human symbols even where the study used another organism, and not in the table's order.

Genes (13): CCL13, CCL24, CXCL14, CXCL5, DLL1, FGF11, FGF13, IL1A, IL32, IL7, LEP, LTB, NRG1
Column: 13059_2016_956_MOESM4_ESM.xls-Table_S4-Table_S4_Patient-specific_expression_of_cytokine_and_growth_factor_genes_by_TAMs_complementing_the_signaling_networks_in_Fig_4_and_6

Genes (485): ADIPOQ, ADM, ADM2, AMH, ANGPT1, ANGPT2, ANGPT4, ANGPTL1, ANGPTL2, ANGPTL3, ANGPTL4, ANGPTL5, ANGPTL6, ANGPTL7, APLN, AREG, ARTN, BDNF, BMP1, BMP10, BMP15, BMP2, BMP3, BMP4, BMP5, BMP6, BMP7, BMP8A, BMP8B, BTC, C1QTNF1, C1QTNF2, C1QTNF3, C1QTNF4, C1QTNF5, C1QTNF6, C1QTNF7, C1QTNF8, C1QTNF9, C1QTNF9B, CALCA, CALCB, CCK, CCL1, CCL11, CCL13, CCL17, CCL19, CCL2, CCL20, CCL21, CCL22, CCL24, CCL25, CCL26, CCL27, CCL28, CCL7, CCL8, CCN2, CCN3, CD40LG, CD70, CDNF, CER1, CGA, CGB1, CGB2, CGB3, CGB5, CGB7, CGB8, CHGB, CKLF, CLCF1, CMTM1, CMTM2, CMTM3, CMTM4, CMTM5, CMTM6, CMTM7, CMTM8, CNTF, CORT, CRH, CRHBP, CRIPTO, CSF1, CSF2, CSF3, CSH1, CSH2, CSHL1, CSPG5, CTF1, CX3CL1, CXCL1, CXCL10, CXCL11, CXCL12, CXCL13, CXCL14, CXCL16, CXCL17, CXCL2, CXCL3, CXCL5, CXCL6, CXCL8, CXCL9, DHH, DKK1, DLL1, DLL3, DLL4, EBI3, EDN1, EDN2, EDN3, EFEMP1, EFNA1, EFNA2, EFNA3, EFNA4, EFNA5, EFNB1, EFNB2, EFNB3, EGF, EPGN, EPO, EREG, FAM3B, FAM3C, FAM3D, FASLG, FBRS, FDCSP, FGF1, FGF10, FGF11, FGF12, FGF13, FGF14, FGF16, FGF17, FGF18, FGF19, FGF2, FGF20, FGF21, FGF22, FGF23, FGF3, FGF4, FGF5, FGF6, FGF7, FGF8, FGF9, FGFBP1, FGFBP2, FGFBP3, FLT3LG, FNDC5, FSHB, FST, FSTL1, FSTL3, FSTL4, FSTL5, GAL, GALP, GAST, GCG, GDF1, GDF11, GDF15, GDF3, GDF5, GDF6, GDF7, GDF9, GDNF, GFER, GH1, GH2, GHRH, GHRL, GIP, GKN1, GMFB, GMFG, GNRH1, GNRH2, GPHA2, GREM1, GREM2, GRN, HDGF, HDGFL1, HDGFL2, HDGFL3, HGF, IFNA1, IFNA10, IFNA13, IFNA14, IFNA16, IFNA17, IFNA2, IFNA21, IFNA4, IFNA5, IFNA6, IFNA7, IFNA8, IFNB1, IFNE, IFNG, IFNK, IFNL1, IFNL2, IFNL3, IFNW1, IGF1, IGF2, IGF2BP1, IGF2BP2, IGF2BP3, IGFALS, IGFBP1, IGFBP2, IGFBP3, IGFBP4, IGFBP5, IGFBP6, IGFBP7, IGFBPL1, IHH, IL10, IL11, IL12A, IL12B, IL13, IL15, IL16, IL17A, IL17B, IL17C, IL17D, IL17F, IL18, IL18BP, IL19, IL1A, IL1B, IL2, IL20, IL21, IL22, IL23A, IL24, IL25, IL26, IL27, IL3, IL31, IL32, IL33, IL34, IL36A, IL36B, IL36G, IL36RN, IL37, IL38, IL4, IL5, IL6, IL7, IL9, INHA, INHBA, INHBB, INHBC, INHBE, INS, INSL3, INSL4, INSL5, INSL6, JAG1, JAG2, KITLG, LACRT, LEFTY1, LEFTY2, LEP, LHB, LIF, LTA, LTB, MANF, MDK, MIA, MIF, MLN, MSTN, MUC7, NDP, NENF, NGF, NMB, NODAL, NPPA, NPPB, NPPC, NPY, NRG1, NRG2, NRG3, NRG4, NRTN, NTF3, NTF4, OGN, OSM, OSTN, PDCD1LG2, PDGFA, PDGFB, PDGFC, PDGFD, PF4, PF4V1, PGF, PMCH, POMC, PPBP, PPY, PRL, PRLH, PROK1, PSPN, PTH, PTH2, PTHLH, PTN, PYY, REG1A, RETN, RETNLB, RIPOR3, RLN1, RLN2, RLN3, RSPO1, RSPO2, RSPO3, RSPO4, S100A1, S100A10, S100A11, S100A12, S100A13, S100A14, S100A16, S100A2, S100A3, S100A4, S100A5, S100A6, S100A7, S100A7A, S100A8, S100A9, S100B, S100G, S100P, S100PBP, S100Z, SCG2, SCGB3A1, SCT, SECTM1, SELPLG, SEMA3A, SEMA3C, SEMA3D, SEMA3E, SEMA3F, SEMA3G, SEMA4A, SEMA4B, SEMA4C, SEMA4D, SEMA4F, SEMA4G, SEMA5A, SEMA5B, SEMA6A, SEMA6B, SEMA6C, SEMA6D, SEMA7A, SFRP1, SFRP2, SFRP4, SFRP5, SHH, SLIT1, SLIT2, SLIT3, SLURP1, SPARC, SPP1, SPP2, SST, STC1, STC2, TAFA1, TAFA2, TAFA3, TAFA4, TAFA5, TG, TGFA, TGFB1, TGFB2, TGFB3, THBS4, THNSL2, THPO, TNF, TNFRSF11B, TNFSF10, TNFSF11, TNFSF12, TNFSF13, TNFSF13B, TNFSF14, TNFSF15, TNFSF18, TNFSF4, TNFSF8, TNFSF9, TOR2A, TRH, TRHDE, TSHB, TSLP, UCN, UCN2, UCN3, UTS2, UTS2B, VEGFA, VEGFB, VEGFC, VEGFD, VGF, VIP, WNT1, WNT10A, WNT10B, WNT11, WNT16, WNT2, WNT2B, WNT3, WNT3A, WNT4, WNT5A, WNT5B, WNT6, WNT7A, WNT7B, WNT8A, WNT8B, WNT9A, WNT9B, XCL1, XCL2
Column: 13059_2016_956_MOESM3_ESM.xls-S2-Dataset_S2_Cytokine_and_growth_factor_genes_included_in_the_present_study

Genes (498): ADIPOQ, ADM, ADM2, AMH, ANGPT1, ANGPT2, ANGPT4, ANGPTL1, ANGPTL2, ANGPTL3, ANGPTL4, ANGPTL5, ANGPTL6, ANGPTL7, APLN, AREG, ARTN, BDNF, BMP1, BMP10, BMP15, BMP2, BMP3, BMP4, BMP5, BMP6, BMP7, BMP8A, BMP8B, BTC, C1QTNF1, C1QTNF2, C1QTNF3, C1QTNF4, C1QTNF5, C1QTNF6, C1QTNF7, C1QTNF8, C1QTNF9, C1QTNF9B, CALCA, CALCB, CCK, CCL1, CCL11, CCL13, CCL14, CCL15, CCL16, CCL17, CCL18, CCL19, CCL2, CCL20, CCL21, CCL22, CCL23, CCL24, CCL25, CCL26, CCL27, CCL28, CCL3, CCL3L1, CCL3L3, CCL4, CCL4L1, CCL4L2, CCL5, CCL7, CCL8, CCN2, CD40LG, CD70, CDNF, CER1, CGA, CGB1, CGB2, CGB5, CGB7, CGB8, CHGB, CKLF, CLCF1, CMTM1, CMTM2, CMTM3, CMTM4, CMTM5, CMTM6, CMTM7, CMTM8, CNTF, CORT, CRH, CRHBP, CRIPTO, CSF1, CSF2, CSF3, CSH1, CSH2, CSHL1, CSPG5, CTF1, CX3CL1, CXCL1, CXCL10, CXCL11, CXCL12, CXCL13, CXCL14, CXCL16, CXCL17, CXCL2, CXCL3, CXCL5, CXCL6, CXCL8, CXCL9, DHH, DKK1, DLL1, DLL3, DLL4, EBI3, EDN1, EDN2, EDN3, EFEMP1, EFNA1, EFNA2, EFNA3, EFNA4, EFNA5, EFNB1, EFNB2, EFNB3, EGF, EPGN, EPO, EREG, FAM3B, FAM3C, FAM3D, FASLG, FBRS, FDCSP, FGF1, FGF10, FGF11, FGF12, FGF13, FGF14, FGF16, FGF17, FGF18, FGF19, FGF2, FGF20, FGF21, FGF22, FGF23, FGF3, FGF4, FGF5, FGF6, FGF7, FGF8, FGF9, FGFBP1, FGFBP2, FGFBP3, FLT3LG, FNDC5, FSHB, FST, FSTL1, FSTL3, FSTL4, FSTL5, GAL, GALP, GAST, GCG, GDF1, GDF10, GDF11, GDF15, GDF2, GDF3, GDF5, GDF6, GDF7, GDF9, GDNF, GFER, GH1, GH2, GHRH, GHRL, GIP, GKN1, GMFB, GMFG, GNRH1, GNRH2, GPHA2, GREM1, GREM2, GRN, HDGF, HDGFL1, HDGFL2, HDGFL3, HGF, IFNA1, IFNA10, IFNA13, IFNA14, IFNA16, IFNA17, IFNA2, IFNA21, IFNA4, IFNA5, IFNA6, IFNA7, IFNA8, IFNB1, IFNE, IFNG, IFNK, IFNL1, IFNL2, IFNL3, IFNW1, IGF1, IGF2, IGF2BP1, IGF2BP2, IGF2BP3, IGFALS, IGFBP1, IGFBP2, IGFBP3, IGFBP4, IGFBP5, IGFBP6, IGFBP7, IGFBPL1, IHH, IL10, IL11, IL12A, IL12B, IL13, IL15, IL16, IL17A, IL17B, IL17C, IL17D, IL17F, IL18, IL18BP, IL19, IL1A, IL1B, IL2, IL20, IL21, IL22, IL23A, IL24, IL25, IL26, IL27, IL3, IL31, IL32, IL33, IL34, IL36A, IL36B, IL36G, IL36RN, IL37, IL38, IL4, IL5, IL6, IL7, IL9, INHA, INHBA, INHBB, INHBC, INHBE, INS, INSL3, INSL4, INSL5, INSL6, JAG1, JAG2, KITLG, LACRT, LEFTY1, LEFTY2, LEP, LHB, LIF, LTA, LTB, MANF, MDK, MIA, MIF, MLN, MSTN, MUC7, NDP, NENF, NGF, NMB, NODAL, NPPA, NPPB, NPPC, NPY, NRG1, NRG2, NRG3, NRG4, NRTN, NTF3, NTF4, OGN, OOSP1, OSM, OSTN, PDCD1LG2, PDGFA, PDGFB, PDGFC, PDGFD, PF4, PF4V1, PGF, PMCH, POMC, PPBP, PPY, PRL, PRLH, PROK1, PSPN, PTH, PTH2, PTHLH, PTN, PYY, REG1A, RETN, RETNLB, RIPOR3, RLN1, RLN2, RLN3, RSPO1, RSPO2, RSPO3, RSPO4, S100A1, S100A10, S100A11, S100A12, S100A13, S100A14, S100A16, S100A2, S100A3, S100A4, S100A5, S100A6, S100A7, S100A7A, S100A8, S100A9, S100B, S100G, S100P, S100PBP, S100Z, SCG2, SCGB3A1, SCT, SECTM1, SELPLG, SEMA3A, SEMA3C, SEMA3D, SEMA3E, SEMA3F, SEMA3G, SEMA4A, SEMA4B, SEMA4C, SEMA4D, SEMA4F, SEMA4G, SEMA5A, SEMA5B, SEMA6A, SEMA6B, SEMA6C, SEMA6D, SEMA7A, SFRP1, SFRP2, SFRP4, SFRP5, SHH, SLIT1, SLIT2, SLIT3, SLURP1, SPARC, SPP1, SPP2, SST, STC1, STC2, TAFA1, TAFA2, TAFA3, TAFA4, TAFA5, TG, TGFA, TGFB1, TGFB2, TGFB3, THBS4, THNSL2, THPO, TNF, TNFRSF11B, TNFSF10, TNFSF11, TNFSF12, TNFSF13, TNFSF13B, TNFSF14, TNFSF15, TNFSF18, TNFSF4, TNFSF8, TNFSF9, TOR2A, TRH, TRHDE, TSHB, TSLP, UCN, UCN2, UCN3, UTS2, UTS2B, VEGFA, VEGFB, VEGFC, VEGFD, VGF, VIP, WNT1, WNT10A, WNT10B, WNT11, WNT16, WNT2, WNT2B, WNT3, WNT3A, WNT4, WNT5A, WNT5B, WNT6, WNT7A, WNT7B, WNT8A, WNT8B, WNT9A, WNT9B, XCL1, XCL2
Column: 13059_2016_956_MOESM3_ESM.xls-S2-Unnamed_1

Genes (151): ADM, ANGPTL4, AREG, BMP1, BMP7, BTC, CCL2, CCL20, CCL28, CCL8, CCN2, CCN3, CKLF, CLCF1, CMTM3, CMTM4, CMTM6, CMTM7, CSF1, CSPG5, CX3CL1, CXCL1, CXCL10, CXCL11, CXCL12, CXCL16, CXCL17, CXCL2, CXCL3, CXCL8, CXCL9, EDN1, EDN2, EFEMP1, EFNA1, EFNA4, EFNA5, EFNB1, EFNB2, EFNB3, EREG, FAM3B, FAM3C, FBRS, FGF12, FGF18, FSTL1, FSTL3, GDF11, GDF15, GFER, GMFB, GMFG, GRN, HDGF, HDGFL2, HDGFL3, HGF, IGF1, IGF2, IGF2BP2, IGF2BP3, IGFBP2, IGFBP3, IGFBP4, IGFBP5, IGFBP6, IGFBP7, IL10, IL15, IL16, IL18, IL18BP, IL1B, IL32, IL6, INHBB, JAG1, JAG2, KITLG, LIF, MANF, MDK, MIF, NENF, OSM, PDCD1LG2, PDGFA, PDGFB, PDGFC, RETN, RSPO1, S100A1, S100A10, S100A11, S100A12, S100A13, S100A14, S100A16, S100A2, S100A4, S100A6, S100A8, S100A9, S100B, S100PBP, S100Z, SECTM1, SELPLG, SEMA3A, SEMA3C, SEMA3F, SEMA4A, SEMA4B, SEMA4C, SEMA4D, SEMA4F, SEMA5A, SEMA6A, SEMA6B, SEMA6D, SLIT2, SLIT3, SPARC, SPP1, STC1, STC2, TGFA, TGFB1, TGFB2, THNSL2, TNF, TNFSF10, TNFSF12, TNFSF13, TNFSF13B, TNFSF15, TNFSF18, TNFSF8, TNFSF9, TOR2A, TRHDE, VEGFA, VEGFB, WNT10A, WNT11, WNT2B, WNT5A, WNT7A, WNT7B, WNT9A
Column: 13059_2016_956_MOESM3_ESM.xls-S3-Dataset_S3_Cytokine_and_growth_factor_genes_generically_expressed_in_tumor_cells_or_TAMs_65th_quantile_TPM_3

Genes (159): ADM, ANGPTL4, AREG, BMP1, BMP7, BTC, CCL18, CCL2, CCL20, CCL23, CCL28, CCL3, CCL3L1, CCL3L3, CCL4, CCL4L1, CCL4L2, CCL5, CCL8, CCN2, CKLF, CLCF1, CMTM3, CMTM4, CMTM6, CMTM7, CSF1, CSPG5, CX3CL1, CXCL1, CXCL10, CXCL11, CXCL12, CXCL16, CXCL17, CXCL2, CXCL3, CXCL8, CXCL9, EDN1, EDN2, EFEMP1, EFNA1, EFNA4, EFNA5, EFNB1, EFNB2, EFNB3, EREG, FAM3B, FAM3C, FBRS, FGF12, FGF18, FSTL1, FSTL3, GDF11, GDF15, GFER, GMFB, GMFG, GRN, HDGF, HDGFL2, HDGFL3, HGF, IGF1, IGF2, IGF2BP2, IGF2BP3, IGFBP2, IGFBP3, IGFBP4, IGFBP5, IGFBP6, IGFBP7, IL10, IL15, IL16, IL18, IL18BP, IL1B, IL32, IL6, INHBB, JAG1, JAG2, KITLG, LIF, MANF, MDK, MIF, NENF, OSM, PDCD1LG2, PDGFA, PDGFB, PDGFC, RETN, RSPO1, S100A1, S100A10, S100A11, S100A12, S100A13, S100A14, S100A16, S100A2, S100A4, S100A6, S100A8, S100A9, S100B, S100PBP, S100Z, SECTM1, SELPLG, SEMA3A, SEMA3C, SEMA3F, SEMA4A, SEMA4B, SEMA4C, SEMA4D, SEMA4F, SEMA5A, SEMA6A, SEMA6B, SEMA6D, SLIT2, SLIT3, SPARC, SPP1, STC1, STC2, TGFA, TGFB1, TGFB2, THNSL2, TNF, TNFSF10, TNFSF12, TNFSF13, TNFSF13B, TNFSF15, TNFSF18, TNFSF8, TNFSF9, TOR2A, TRHDE, VEGFA, VEGFB, WNT10A, WNT11, WNT2B, WNT5A, WNT7A, WNT7B, WNT9A
Column: 13059_2016_956_MOESM3_ESM.xls-S3-Unnamed_1

Genes (282): ACKR3, ACVR1, ACVR1B, ACVR2A, ACVR2B, ACVRL1, ADIPOR1, ADIPOR2, AGER, ALK, AMHR2, APLNR, BMPR1A, BMPR1B, BMPR2, C1QBP, CALCRL, CCKAR, CCKBR, CCR1, CCR10, CCR2, CCR3, CCR4, CCR5, CCR6, CCR7, CCR8, CCR9, CD27, CD36, CD4, CD40, CD7, CD74, CDH13, CELSR2, CFC1, CHL1, CHRNA7, CNTF, CNTFR, CRHR1, CRHR2, CRLF2, CSF1R, CSF2RA, CSF2RB, CSF3R, CX3CR1, CXCR1, CXCR2, CXCR3, CXCR4, CXCR5, CXCR6, DRD2, EDNRA, EDNRB, EGFR, EPHA1, EPHA2, EPHA3, EPHA4, EPHA5, EPHA6, EPHA7, EPHA8, EPHB2, EPHB3, EPHB4, EPHB6, EPOR, ERBB2, ERBB3, ERBB4, EXTL3, F11R, FAS, FGFR1, FGFR2, FGFR3, FGFR4, FLT1, FLT3, FLT4, FPR1, FSHR, FZD1, FZD10, FZD2, FZD3, FZD4, FZD5, FZD6, FZD7, FZD8, FZD9, GALR1, GALR2, GALR3, GCGR, GFRA1, GFRA2, GFRA3, GFRA4, GHR, GHRHR, GHSR, GIPR, GNRHR, GPR35, IFNAR1, IFNAR2, IFNGR1, IFNLR1, IGF1R, IGF2R, IL10RA, IL10RB, IL11RA, IL12RB1, IL13RA1, IL13RA2, IL15RA, IL17RA, IL17RB, IL17RC, IL17RD, IL17RE, IL18R1, IL18RAP, IL1R1, IL1R2, IL1RAP, IL20RA, IL21R, IL22RA1, IL22RA2, IL23R, IL27RA, IL2RA, IL2RB, IL2RG, IL31RA, IL33R, IL36R, IL3RA, IL4R, IL5RA, IL6R, IL6ST, IL7R, IL9R, INSR, INSRR, ITGA4, ITGAM, ITGB1, ITGB3, ITPR1, KDR, KIT, KREMEN1, L1CAM, LAP3, LEPR, LGR4, LGR5, LGR6, LHCGR, LIFR, LRP1, LRP10, LRP11, LRP12, LRP2, LRP3, LRP4, LRP5, LRP6, LRP8, LTBR, MC1R, MC4R, MCHR1, MET, MLNR, MPL, MSR1, NGFR, NMBR, NOTCH1, NOTCH2, NPR1, NPR2, NPR3, NPY1R, NPY2R, NPY4R, NPY5R, NRCAM, NRP1, NRP2, NTN1, NTN3, NTRK1, NTRK2, OPRM1, OSMR, PDGFRA, PDGFRB, PITPNM3, PLXNA1, PLXNA2, PLXNA3, PLXNA4, PLXNB1, PLXND1, PRLHR, PRLR, PROKR1, PTCH1, PTCH2, PTGFR, PTH1R, PTH2R, PTPRK, PTPRZ1, RAMP2, RAMP3, ROBO1, RXFP1, RXFP2, RXFP3, RXFP4, RYK, RYR2, SCARA3, SCARB2, SCTR, SDC1, SDC3, SDC4, SELP, SIGIRR, SMO, SSTR1, SSTR2, SSTR4, SSTR5, STRAP, TGFBR1, TGFBR2, TGFBR3, TLR4, TLR9, TNFRSF10A, TNFRSF10B, TNFRSF10C, TNFRSF10D, TNFRSF11A, TNFRSF11B, TNFRSF12A, TNFRSF13B, TNFRSF13C, TNFRSF14, TNFRSF17, TNFRSF18, TNFRSF1A, TNFRSF1B, TNFRSF25, TNFRSF4, TNFRSF6B, TNFRSF8, TNFRSF9, TRHR, TSHR, UTS2R, VIPR1, VIPR2, XCR1
Column: 13059_2016_956_MOESM3_ESM.xls-S4-Dataset_S4_Cytokine_and_growth_factor_receptor_genes_included_in_the_present_study

Genes (283): ACKR3, ACVR1, ACVR1B, ACVR2A, ACVR2B, ACVRL1, ADIPOR1, ADIPOR2, AGER, ALK, AMHR2, APLNR, BMPR1A, BMPR1B, BMPR2, C1QBP, CALCRL, CCKAR, CCKBR, CCR1, CCR10, CCR2, CCR3, CCR4, CCR5, CCR6, CCR7, CCR8, CCR9, CD27, CD36, CD4, CD40, CD7, CD74, CDH13, CELSR2, CFC1, CHL1, CHRNA7, CNTF, CNTFR, CRHR1, CRHR2, CRLF2, CSF1R, CSF2RA, CSF2RB, CSF3R, CX3CR1, CXCR1, CXCR2, CXCR3, CXCR4, CXCR5, CXCR6, DRD2, EDNRA, EDNRB, EGFR, EPHA1, EPHA2, EPHA3, EPHA4, EPHA5, EPHA6, EPHA7, EPHA8, EPHB2, EPHB3, EPHB4, EPHB6, EPOR, ERBB2, ERBB3, ERBB4, EXTL3, F11R, FAS, FGFR1, FGFR2, FGFR3, FGFR4, FLT1, FLT3, FLT4, FPR1, FSHR, FZD1, FZD10, FZD2, FZD3, FZD4, FZD5, FZD6, FZD7, FZD8, FZD9, GALR1, GALR2, GALR3, GCGR, GFRA1, GFRA2, GFRA3, GFRA4, GHR, GHRHR, GHSR, GIPR, GNRHR, GPR35, IFNAR1, IFNAR2, IFNGR1, IFNLR1, IGF1R, IGF2R, IL10RA, IL10RB, IL11RA, IL12RB1, IL13RA1, IL13RA2, IL15RA, IL17RA, IL17RB, IL17RC, IL17RD, IL17RE, IL18R1, IL18RAP, IL1R1, IL1R2, IL1RAP, IL20RA, IL21R, IL22RA1, IL22RA2, IL23R, IL27RA, IL2RA, IL2RB, IL2RG, IL31RA, IL33R, IL36R, IL3RA, IL4R, IL5RA, IL6R, IL6ST, IL7R, IL9R, INSR, INSRR, ITGA4, ITGAM, ITGB1, ITGB3, ITPR1, KDR, KIT, KREMEN1, L1CAM, LAP3, LEPR, LGR4, LGR5, LGR6, LHCGR, LIFR, LRP1, LRP10, LRP11, LRP12, LRP2, LRP3, LRP4, LRP5, LRP6, LRP8, LTBR, MC1R, MC4R, MCHR1, MET, MLNR, MPL, MSR1, NGFR, NMBR, NOTCH1, NOTCH2, NPR1, NPR2, NPR3, NPY1R, NPY2R, NPY4R, NPY5R, NRCAM, NRP1, NRP2, NTN1, NTN3, NTRK1, NTRK2, OPRM1, OSMR, PDGFRA, PDGFRB, PITPNM3, PLXNA1, PLXNA2, PLXNA3, PLXNA4, PLXNB1, PLXND1, PRLHR, PRLR, PROKR1, PTCH1, PTCH2, PTGFR, PTH1R, PTH2R, PTPRK, PTPRZ1, RAMP2, RAMP3, ROBO1, RXFP1, RXFP2, RXFP3, RXFP4, RYK, RYR2, SCARA3, SCARB2, SCTR, SDC1, SDC3, SDC4, SELP, SIGIRR, SMO, SSTR1, SSTR2, SSTR3, SSTR4, SSTR5, STRAP, TGFBR1, TGFBR2, TGFBR3, TLR4, TLR9, TNFRSF10A, TNFRSF10B, TNFRSF10C, TNFRSF10D, TNFRSF11A, TNFRSF11B, TNFRSF12A, TNFRSF13B, TNFRSF13C, TNFRSF14, TNFRSF17, TNFRSF18, TNFRSF1A, TNFRSF1B, TNFRSF25, TNFRSF4, TNFRSF6B, TNFRSF8, TNFRSF9, TRHR, TSHR, UTS2R, VIPR1, VIPR2, XCR1
Column: 13059_2016_956_MOESM3_ESM.xls-S4-Unnamed_1

Genes (164): ACKR3, ACVR1, ACVR1B, ACVR2A, ACVR2B, ACVRL1, ADIPOR1, ADIPOR2, AGER, BMPR1A, BMPR1B, BMPR2, C1QBP, CCR1, CCR2, CCR5, CD36, CD4, CD40, CD74, CELSR2, CHL1, CHRNA7, CSF1R, CSF2RA, CSF2RB, CSF3R, CX3CR1, CXCR2, CXCR4, EDNRB, EGFR, EPHA1, EPHA2, EPHA4, EPHB2, EPHB3, EPHB4, EPHB6, EPOR, ERBB2, ERBB3, ERBB4, EXTL3, F11R, FAS, FGFR1, FGFR2, FGFR3, FLT1, FLT3, FPR1, FZD1, FZD3, FZD4, FZD5, FZD6, FZD7, FZD8, GFRA2, IFNAR1, IFNAR2, IFNGR1, IFNLR1, IGF1R, IGF2R, IL10RA, IL10RB, IL11RA, IL12RB1, IL13RA1, IL15RA, IL17RA, IL17RB, IL17RC, IL17RD, IL17RE, IL1R1, IL1R2, IL1RAP, IL21R, IL27RA, IL2RA, IL2RG, IL4R, IL6R, IL6ST, IL7R, INSR, ITGA4, ITGAM, ITGB1, ITGB3, ITPR1, KDR, KREMEN1, L1CAM, LAP3, LEPR, LGR4, LGR6, LIFR, LRP1, LRP10, LRP11, LRP12, LRP2, LRP3, LRP5, LRP6, LRP8, LTBR, MC1R, MET, MSR1, NOTCH1, NOTCH2, NPR1, NPR2, NPR3, NRCAM, NRP1, NRP2, NTN1, OSMR, PDGFRA, PITPNM3, PLXNA1, PLXNA2, PLXNA3, PLXNA4, PLXNB1, PLXND1, PRLR, PTCH1, PTCH2, PTH2R, PTPRK, ROBO1, RYK, RYR2, SCARA3, SCARB2, SDC1, SDC3, SDC4, SIGIRR, SMO, STRAP, TGFBR1, TGFBR2, TGFBR3, TLR4, TLR9, TNFRSF10A, TNFRSF10B, TNFRSF10C, TNFRSF10D, TNFRSF11A, TNFRSF12A, TNFRSF14, TNFRSF1A, TNFRSF1B, TNFRSF8
Column: 13059_2016_956_MOESM3_ESM.xls-S5-Dataset_S5_Cytokine_and_growth_factor_receptor_genes_generically_expressed_in_tumor_cells_or_TAMs_65_quantile_TPM_3; 13059_2016_956_MOESM3_ESM.xls-S5-Unnamed_1

Genes (69): ALOX12, ALOX12B, ALOX15, ALOX15B, ALOX5, ALOX5AP, ALOXE3, CLPS, CYP2C8, CYP2C9, CYP2E1, CYP2J2, CYP4A11, CYP4F2, CYP4F22, CYP4F3, DAGLA, DAGLB, ENPP2, EPHX2, GPX4, HPGD, HPGDS, LIPC, LIPE, LIPF, LIPG, LIPH, LIPI, LIPJ, LIPK, LIPM, LIPN, LOXHD1, LTA4H, LTC4S, PLA2G10, PLA2G12A, PLA2G12B, PLA2G15, PLA2G1B, PLA2G2A, PLA2G2C, PLA2G2D, PLA2G2E, PLA2G2F, PLA2G3, PLA2G4A, PLA2G4B, PLA2G4C, PLA2G4D, PLA2G4E, PLA2G4F, PLA2G5, PLA2G6, PLA2G7, PLAA, PLAAT3, PLPPR3, PTGDS, PTGES, PTGES2, PTGES3, PTGES3L, PTGIS, PTGR1, PTGR2, PTGS1, PTGS2
Column: 13059_2016_956_MOESM3_ESM.xls-S6-Dataset_S6_Lipid_mediator_genes_included_in_the_present_study; 13059_2016_956_MOESM3_ESM.xls-S6-Unnamed_1

Genes (31): ALOX5, ALOX5AP, CYP4F3, DAGLA, DAGLB, ENPP2, EPHX2, GPX4, HPGDS, LIPG, LIPH, LIPN, LTA4H, PLA2G12A, PLA2G15, PLA2G4A, PLA2G4B, PLA2G4C, PLA2G6, PLA2G7, PLAA, PLAAT3, PTGDS, PTGES, PTGES2, PTGES3, PTGIS, PTGR1, PTGR2, PTGS1, PTGS2
Column: 13059_2016_956_MOESM3_ESM.xls-S7-Dataset_S7_Lipid_mediator_genes_generically_expressed_in_tumor_cells_or_TAMs_65_quantile_TPM_3; 13059_2016_956_MOESM3_ESM.xls-S7-Unnamed_1

Genes (24): CYSLTR1, CYSLTR2, LPAR1, LPAR2, LPAR3, LPAR4, LPAR5, LPAR6, LTB4R, LTB4R2, OXER1, PLA2R1, PPARA, PPARD, PPARG, PTGDR, PTGDR2, PTGER1, PTGER2, PTGER3, PTGER4, PTGFR, PTGFRN, PTGIR
Column: 13059_2016_956_MOESM3_ESM.xls-S8-Dataset_S8_Lipid_receptor_genes_included_in_the_present_study; 13059_2016_956_MOESM3_ESM.xls-S8-Unnamed_1

Genes (17): CYSLTR1, CYSLTR2, LPAR1, LPAR2, LPAR3, LPAR5, LPAR6, LTB4R, LTB4R2, PLA2R1, PPARA, PPARD, PPARG, PTGER2, PTGER4, PTGFRN, PTGIR
Column: 13059_2016_956_MOESM3_ESM.xls-S9-Dataset_S9_Lipid_receptor_genes_generically_expressed_in_tumor_cells_or_TAMs_65_quantile_TPM_3; 13059_2016_956_MOESM3_ESM.xls-S9-Unnamed_1

Paper: PMC4877997
